Gene lists read by software from the paper's tables and supplementary files (Rummagene). Names were converted to human gene symbols, whatever the organism studied; row order is not kept.

Genes (15): BCL9, SKI, BAZ1B, MAPT, NSD1, GNB1L, ZNHIT3, HIRA, TP73, COPS3, PML, CDH9, ARIH1, EIF4H, CTIF
Column: pone.0045530.s005.doc-0-Gene
Caption: and/or P070, MRC Holland as well as recurrent microdeletion or microduplication syndromes (custom made, **Table S5**)  MLPA probes used to discard well-known genetic alterations related to MCA/MR. Hg19 assembly.(DOC)  Click here for additional data file

Genes (8): CNTN4, USP46, FOXC2, PIK3C2G, GPLD1, CDH19, KLF13, DIAPH3
Column: pone.0045530.s006.doc-0-Gene
Caption: of genomic DNA from each sample was subject to MLPA using specific synthetic probes [**Table S6**]  MLPA probes used to validate the alterations detected by CMA and to study parental samples. Hg19 assembly.(DOC)  Click here for additional data file

Paper: PMC3463597
